Paper: PMC9339239
Source: Rummagene, which extracts columns of genes from supplementary tables. Genes are given as human symbols even where the study used another organism, and not in the table's order.

Column: CTM2-12-e943.nxml--Target
Caption: block CD47‐SIRPα signalling specifically on selected cancer cell types have been developed (see Table **2**)  Overview of bispecific approaches that block CD47‐signal regulatory protein alpha (SIRPα) signallingCD19CD47CD20CD33rhSIRPαMSLNHER2PD‐L1PD‐14‐1BBCD40
Genes (6): CD47, CD19, MSLN, CD40, CD33, ERBB2
